Paper: PMC12131474
Source: Rummagene, which extracts columns of genes from supplementary tables. Genes are given as human symbols even where the study used another organism, and not in the table's order.

Column: 12959_2025_745_MOESM1_ESM.xlsx-Table_7-Unnamed_5
Genes (14): A4GALT, ABO, FAM149A, FOXA3, HGFAC, ITGA4, NFKBIA, OR5B3, PDE4A, RALGDS, SLC20A2, SMAD3, SYNGR1, TIMD4

Column: 12959_2025_745_MOESM1_ESM.xlsx-Table_8-Unnamed_5
Genes (9): A4GALT, ABO, FIRRM, FUT2, ITPKC, NFKBIA, RGS14, TAB1, TARS2

Column: 12959_2025_745_MOESM1_ESM.xlsx-Table_9-Unnamed_5
Genes (14): ABO, HGFAC, ITGA4, KEAP1, RFTN2, SEC14L1, SH2B3, SLC20A2, SMAD3, SYNGR1, TGFB2, TIMD4, TMEM258, TRMT61A

Column: 12959_2025_745_MOESM1_ESM.xlsx-Table_10-Unnamed_5
Genes (7): FUT2, HELZ2, ITPKC, JAZF1, NAA25, SYNGR1, TMEM258

Column: 12959_2025_745_MOESM1_ESM.xlsx-Table_11-Unnamed_5
Genes (5): BRAP, GGT7, ITGA4, NFKBIA, SMAD3
